Paper: PMC5055418
Source: Rummagene, which extracts columns of genes from supplementary tables. Genes are given as human symbols even where the study used another organism, and not in the table's order.

Column: v1.xml-Table_1-Gene
Genes (13): ANG ATXN2 CHMP2B FUS HDAC6 MATR3 NEFH OPTN PRPH SOD1 TARDBP VAPB VCP
